Source: Rummagene, which extracts columns of genes from supplementary tables. Genes are given as human symbols even where the study used another organism, and not in the table's order.

Genes (6): C5, C2, C4A, C6, C3, C7
Column: 12889_2025_23293_MOESM1_ESM.docx-3-Unnamed_1

Paper: PMC12128354
